Paper: PMC11408218 (part 3 of 4)
Source: Rummagene, which extracts columns of genes from supplementary tables. Genes are given as human symbols even where the study used another organism, and not in the table's order.

Column: Table1.xlsx-Table_S8-Table_S8_Gene_expression_fold_changes_between_umbilical_cord_blood_and_maternal_venous_blood_C_vs_M_in_both_HEU_and_HUU_groups
Genes (2179): KIAA0319, MYD88, LTBP1, LY6G5B, TG, BCL2A1, RETN, CMPK2, SYDE1, PARM1, RASGRP4, ORM1, SCN9A, PEG10, COL6A3, TRIM45, REPS2, HIF3A, GASK1B, CACNA1A, ELF3, CLSPN, UTY, SPATA9, SLFN12L, PERP, KANK1, LONRF1, RAD51, CALHM6, IRF6, HIRIP3, MAP3K6, NRN1, PANK1, NCALD, DNAJC27, MNDA, MBD3, TUBB3, CELF3, ALDH1A2, FANCE, TOX2, CCPG1, ADGRB2, GRIN2C, PCSK6, SRGAP3, HID1, DHRS12, TMEM171, SULT1B1, TRIM6, GRAMD2A, INHBA, C1D, EPB41L4A, CYB5R2, CCDC102B, IQCN, HOOK1, WDHD1, SYN1, NLRP12, NUGGC, ITPRID2, LDB2, EGLN1, PLA2G2D, APOE, ARMC12, TDP2, HMMR, KRT81, SOS2, LAIR2, SLCO4A1, SLC6A6, LHX4, ZSWIM6, PCLAF, CASP8, DAPP1, RGS19, ARMC3, GBP1, CD38, PSMB5, MAPK14, PLEKHF1, CD22, ASPH, OSBPL8, SIRPB2, KIF7, NOTCH1, KLF4, DRAM1, GLOD5, CHST12, STIMATE-MUSTN1, FGD5, H2AC13, BACH1, IFNGR1, ENDOU, NUMB, UBE2B, CASS4, ATG16L2, ZNF521, CUX2, C1orf21, MCF2L2, INAVA, ELN, PKDCC, ZNF182, IFNAR1, DDX60, APOL1, PLAAT1, FAM246C, L1TD1, CD300LB, C5AR2, STRIP2, SH3BGRL2, PROS1, RP1L1, TOP2A, BZW2, C17orf58, WASF1, ITLN1, OPRL1, ANO1, TCEAL9, LCN2, COP1, TLR4, MXRA7, SSH1, LGALS2, BMAL1, ANKRD24, SELENOM, EPOP, APAF1, SOD1, HDC, CAMK2N1, ICAM2, MKI67, CEP15, FECH, FLCN, FKBP10, FBLN1, CARD19, METTL27, XKR3, PROM1, PTPRE, CLIC3, ADGRE1, MAP3K8, CTXN1, CLEC11A, MMP8, ZNF333, BMP3, CAV1, LAMTOR5, OLIG1, MT1E, ZNF462, PAPLN, CES1, PABPC1L, RUMY2, PDZD4, BTNL8, OR13A1, MAMLD1, BCAM, IQANK1, MYH14, LCN10, CHRM3, ME1, DUSP6, IFRD1, APOL4, TRMT61A, MYCN, EPM2A, PHYHIP, CNKSR1, LMTK1, DAAM2, FN1, ZNF704, FZD3, PVR, LEP, TSKU, SLC4A4, VSIG10, GPR27, EXOC3L2, RBP7, SETBP1, BEST3, LMNA, DSC1, CCDC34, CDCA5, ELF2, CCDC138, NFIX, TMT1B, FTCDNL1, GALNT5, CACNA1D, HEMGN, RGS14, BIK, FLT4, SPATS2L, SPARC, OR2A1, FCRL1, HAS1, SULT1C4, KIR2DL1, REEP1, PCDH1, FCRL5, DBN1, CD101, NMUR1, HES4, CORO2B, SLC8A1, GPR19, PTPN3, MBOAT1, RBPJ, AURKC, KRAS, TENT5C, RAB3IL1, ALOX15, GCSAML, DLEC1, NEGR1, BANF1, FAR1, EVA1A, MED12L, KNL1, FRAT2, PJA2, CLEC1B, CCNB2, BCAR1, SLC1A7, HSPA4L, A4GALT, ENTPD7, WNT1, NEIL3, ARHGAP26, CCDC152, TAS2R40, FAM20A, UBE2D1, MRPL54, WFDC1, ARHGEF37, ABCB1, SERPING1, MARCKS, ELANE, EPDR1, EFCAB5, HIGD1A, MGP, PYGL, SNX9, TNFSF11, CPAMD8, CEACAM19, GALNT3, EDA, AOC2, TNK1, GNG7, ZNF700, FDX1, RTN2, CROCC2, SLC16A4, PTTG1, UBE2S, ADHFE1, CDKN1A, TMCC1, TUSC3, RAD51AP1, ARRDC3, TNFSF9, CPPED1, HOXA2, METTL9, CILK1, CADM1, CD163, CFH, YES1, KCNE3, NRXN2, DEFA1B, MFAP4, CD9, PKP3, SPRY4, CYB561, POSTN, ZFPM1, BEND7, IFI44, CABLES1, CTF1, KCNMB3, RHEBL1, ARL4C, FAM131B, CEACAM6, CDCA2, EBF1, FASLG, CXCL5, NPNT, S100A12, CENPF, CLEC10A, PMP22, WDFY3, INKA2, UBE2C, AUNIP, SEMA3F, TMPPE, XCR1, NET1, C1QB, PODN, C1orf105, EGFL7, DNAAF11, SRRM2, SPDYE12, THBS1, COL4A4, SRGN, MMP2, NAXE, GFPT1, KCNN3, SKA3, GSDMA, PJVK, FCRL6, CRYBG2, COL10A1, SGMS2, ZFP36, EBI3, E2F7, LY6G6C, TLCD1, BICD2, CRIP2, OR6N1, C4orf50, GYPB, HTR6, TMIE, TMCC2, TUFT1, SMAD1, PTPN12, CENPI, KLRC1, CIB2, ABCA13, KRT2, ZNF774, COCH, SATB2, IGLL5, RPGRIP1, CTBS, TMEM139, DLG3, KLRB1, IFI30, KMO, ODAD4, SLC12A9, P2RY13, ACER2, IL17B, AK5, CXCR5, LMNB1, ZNF229, ANKRD28, GNLY, ENAH, CXCR2, GPLD1, ORM2, RHOC, CRISP2, ZNF281, KCNN1, PRKN, GNAI1, AKR1C3, IGFBP3, AGAP4, TNFAIP1, IL12RB2, APCDD1, WARS1, TMEM45A, KCNA2, KLHL21, PHYHD1, ZBTB47, DEPDC1B, RUNX2, ERG, DHX34, IL2RB, VNN2, SLC12A2, NRSN2, SPRY1, DRAXIN, TUBB1, TMLHE, PTGFR, GAD1, LAMC2, NAP1L5, TLE2, ARHGAP6, ZFHX2, EIF3CL, VIT, DLK1, PROCR, SEPTIN10, CCNA2, SPDYE4, GDF15, CIMAP3, F2RL1, PARP12, HMGA2, DNAH14, KIF15, TET1, GOLGA8Q, CDH1, ARK2C, GPR82, SHCBP1, TMCO4, ABCA1, DMC1, RAD54L, FAM234B, SDHAF3, RELN, RDH13, OAF, ITPRIPL1, DOCK3, USP18, PRKDC, CRIM1, BRSK1, SLC2A5, COBL, HK3, GH1, FOSB, FGD4, ELOVL4, DENND5A, CNTNAP3C, ACKR2, FNDC5, RHOBTB3, LGR6, MSR1, PIP5KL1, AR, CLDN12, CPLX1, PRKAR1A, ANKRD22, LRRN2, AJM1, MYL9, STK17B, A3GALT2, SYDE2, EDARADD, RAB32, GYG1, MYO6, TSPAN2, SIGLEC1, H3-5, WDR62, WWTR1, ABHD12B, GLDN, USP46, OR2C3, BYSL, PTGDR2, AURKB, VCAN, SOWAHC, DEPDC1, PIGC, DUSP19, LIME1, ANGPTL4, KLF1, PLEKHH1, ESRP1, SLC7A5, TMIGD3, POC1B, CDT1, SIRT4, KCNG1, MLX, CDKN3, NOTCH2, AIF1L, TRIM71, CNOT12, CITED4, PLK4, OR2T8, RUFY4, BHLHE41, ZNF667, IL13RA1, DPY19L2, FHIT, TYMS, INTU, PRDM5, IL36A, PPP1R3E, KY, SGSM3, RTL8B, TNFRSF19, ADGRA2, PTK7, ERV3-1, CLEC9A, ADAM23, KDF1, AMN1, KIF18B, SLC22A14, COPZ2, SHISA4, SEMA3B, CBS, LGALS3BP, STX11, FAM177B, CRACD, BEST1, H2BC21, CES4A, ACY3, USP9Y, KCNK17, TXK, CCR10, GZMH, GNAQ, VSIG2, MAGI3, EFNB2, RFESD, TSPAN9, GLI3, TNFRSF17, AGMO, XPNPEP2, PPM1N, MPO, SALL2, HTR3B, SMPD3, B3GNT7, XKR7, CLGN, NR4A1, RADX, CLU, FERMT2, TACSTD2, KCP, TRIM9, KIF26A, H4C5, TCN1, PXK, ADAMTSL2, GPR173, IRAG2, PGS1, AKIRIN1, DSG2, QTGAL, C19orf84, RHBDF1, LBX2, LRRC4B, SIAH3, CLDND2, CEBPE, CYSTM1, HRH2, ZBED11, ETV7, AKR1C2, TMEM144, GZMB, ANG, MEGF9, EPSTI1, IL1B, SHANK3, DBH, OLR1, SELENOT, WNK2, KNDC1, SMIM3, PPT1, TASL, ZNF429, ZC2HC1C, IPMK, ZNF486, LGALS9C, PLK1, UEVLD, GTSE1, RIC3, PIGX, CCNI2, ARHGEF40, BSN, SYT7, RAB11FIP1, BNIP2, PLPP5, IGSF3, SPX, KRT7, MAML3, NSG1, IL18R1, RHEX, SEC14L6, MGAT5B, DCN, FCGR2A, C14orf132, E2F1, AMOTL2, IGFBP2, MEX3B, PNMT, CCDC71L, BAIAP2L2, PHACTR2, PAGE2, CFAP210, PYHIN1, CDH24, HAUS7, ZNF438, SERPINE1, CLDN4, CDC20, PPP4R4, HPGD, RAB33B, ZNF23, ASPM, NEK2, SIGLEC6, TERT, FEZ1, DPYD, DLGAP3, ZCWPW1, SIGLEC8, DTX1, BOK, ARRDC4, CD180, FEN1, LIN28B, PPT2, GPR161, OXTR, MMD, HAUS4, SLC25A4, CNKSR2, PTS, ZNF563, AFF2, MS4A3, HACD1, PRSS33, FBXL5, SLC1A5, RIT1, HSDL2, RAB25, SYT15, AVPI1, ANTXRL, MAPK12, CD160, MMAB, HNF4A, RALGAPA2, IBA57, SYNPO2L, GNG12, DHRS3, SMARCA1, TMEM86B, MCM2, COLQ, TPST1, ATP2C2, CCDC169, EMP1, PACSIN3, HOXB9, CCDC78, STAT4, KLHL14, MYOM1, SLC29A1, LGALS9B, GRHL3, CCL3L3, C2orf15, CYB5R4, ALDH7A1, PNMA8B, FAM8A1, HNMT, ZNRF2, IFIT1B, SEMG1, WSB1, PLXNC1, SALL4, CEP55, ODAD2, DDX11, MGAM, HRK, RP2, PTPRC, VCL, FOSL2, ACVR1C, DENND2C, GPR34, PTTG2, TCL1A, SPAG4, EGF, SLC22A5, MKNK1, PLEKHG6, AQP9, SULT1A1, TSPAN7, EPX, CLIC2, BTLA, GK, OBSL1, LIPH, JUNB, REM2, FSCN2, CAMSAP2, CD1B, VAMP5, PLB1, TNFSF18, TLR3, RTKN, AMOTL1, PRL, ABHD11, PLCB4, FN3K, TMEM216, ADGRD1, CCNF, PPP1R9A, KCND1, NCF2, OTX1, FCER1A, DGKD, LILRB5, PPP2R3B, PFN2, BASP1, ARHGAP42, GBP5, CCNB1, IFI44L, KRT23, GALNT18, ZFP36L1, CNKSR3, ADAM17, GNE, AK4, SLC8A3, RRAS2, CEP19, NKG7, PKP2, MMP11, CCL3, CENPN, NEIL1, ABHD14A, SGSM1, STRADA, RARA, CLEC2L, PCP4L1, FAHD2B, GNAZ, S1PR5, ARTN, SLC7A8, HERC6, NINJ1, NNMT, SVIL, EPHB3, TBX21, RNF17, RASSF2, ZNF497, EIF4E3, EPS8, H3-3B, PTN, C17orf100, ACO1, PACSIN2, NEURL1, EDAR, PISD, PNMA3, ADORA1, STX3, C1orf226, CCR2, CYP21A2, DHX32, SDC3, ZXDA, TTC38, ZNF467, PGRMC1, ANO5, CPD, FNDC3B, WHRN, MYH11, FAM177A1, DOK3, DUSP8, PAK3, ZNF396, ARMH2, GADD45G, ARVCF, KIT, SORBS1, FRMD4B, ALOX5, TNFSF14, TMEM43, ADAM9, DEFA3, FAM89A, DHRS13, F13A1, ARAP1, RRM2, LPO, EMID1, GIPC1, FBLIM1, EFEMP1, GAB2, CNDP2, SSPN, MORN2, CPXM2, HS2ST1, H2BC4, COL3A1, ECM1, ADAMTS13, FLT1, DNAAF9, ASS1, HOXC4, NBPF26, GGT1, PANX2, HDHD2, CD24, SH2D3C, BTBD8, MZB1, KIR3DL1, HCAR2, VMP1, MCM4, ZNF860, PXDN, COL9A2, UBE2L6, RAP2C, BCL2L15, ERRFI1, MCTP2, OLIG2, SLC35G3, TCL1B, XAF1, RRM1, SMS, CCDC171, TRPV3, RBFOX2, PRKCD, H2BC5, GINS3, EXOC3L1, RBM47, BPI, DDIT4, HLA-DRB5, RAB36, RBM44, XIRP2, USP27X, WEE1, LDHAL6A, DDIT4L, CPSF7, ANK1, PPP1R13L, ENKUR, RGCC, JAG2, ADAMTS2, CD200, SLC7A3, MANEAL, LIPN, NAP1L2, MEFV, SLC25A21, LAMC1, PTGS2, AKR1B1, C1R, KLF6, RAB39A, LYZ, CNBP, IMMP1L, ZBTB16, ZNF285, DNM1, PTX3, ETNK2, HSD17B14, TNNT1, CAB39, PLEKHG1, ICAM5, OTULINL, MYO10, FAM169A, DRP2, CHIT1, ZNF230, CLEC12A, CCDC88A, IGF2, ANOS1, VIL1, IL10, GKN2, XCL1, SVEP1, CHN1, JAM2, AIRE, TNFRSF4, IGF2BP3, WNT5A, OGFRL1, SLC22A1, PAQR7, PSME2, ABHD1, UBQLNL, MPPED2, MATK, KLHL11, CCDC194, MACROD2, CMTM6, ZFAT, SLC45A3, CD300H, MFSD2A, COBLL1, SNX21, BGN, SYCE2, CALCRL, ZDHHC23, KCNQ4, ASB9, HTRA1, MDK, CDC42EP3, CD72, ESPL1, PAPPA, SGCA, FZD9, COL4A3, PDCD10, MED31, CD58, CLDN1, ARHGEF11, SPACA9, GSTM5, NHSL1, SLC36A1, YPEL5, IL1R2, SH2D2A, CRISP3, TJP2, PIMREG, PCSK1N, LIM2, LTA4H, SAMD4A, LILRA5, DSTN, SLC16A6, UMODL1, IL23R, CD247, RALB, SH3GLB1, DPPA4, C5orf58, TMCC3, CTSL, CILP2, ZNF726, VSTM4, RAI14, RESF1, IFI6, SMC2, APOO, DEPP1, ITIH1, AKAP5, FFAR2, CCR3, ACBD7, RALGPS2, EFNA3, SLC16A14, OSGIN2, SLC39A1, STS, COL5A1, CNRIP1, DGKK, KIR3DL2, FCGR3A, RGS16, NAIP, OLFM1, TIPE3, FBXL13, TIMP3, TNFSF13B, DPYSL3, HSPA6, RGL2, DZANK1, TIGD3, CNIH4, FRMD6, PRSS8, GAS2L3, CTHRC1, DLGAP5, SMC1B, CD7, PHPT1, ITGB5, ZBTB46, RASSF3, CIP2A, PDE10A, APOL6, RUMY3, ZNF660, BCL2, METAP1D, TMED8, DEF8, RTN4, PLS3, MPIG6B, TMEM200A, SHPK, ZNF215, TRPM5, GPNMB, MX1, ABCG2, SACK1A, PIGQ, TLCD2, MYO18B, LYN, UBE2W, LMCD1, H2BC11, TOP6BL, SFRP2, TGFA, CNEP1R1, TTC22, PREX1, GSKIP, PRRT1, CD70, NKD2, DEFA5, BCL6, CARMIL3, NPBWR1, KLHL34, ANP32B, BST2, CD69, OTOF, CFAP58, GPRC5C, B3GNT9, SPOPL, CEP78, TROAP, PTGR1, CYP1B1, NDFIP2, EOMES, WASF3, TMEM170B, FAM178B, SLC15A4, SPAG5, KCTD15, ADCY3, APH1B, PHLDA1, RTP5, NCAM1, NTSR1, SPTBN2, C16orf95, CALM2, MAEL, TMEM132A, SKAP2, BEND2, PPP1R3G, CAPN3, MCM10, FRAT1, MMP23B, KIR2DL3, PPP2R2B, TMEM225B, NCAPH, CYP4F22, RUBCNL, PTPN20, PHLDB2, PRRG4, HTRA4, ZNF608, SLAMF7, CENPO, KLRC2, MS4A1, LYNX1, CEP76, HIC1, AGTPBP1, ABI3, MS4A6A, JHY, KIF5A, PARD6G, PTBP3, EVI2A, NIBAN3, DNM3, DDO, GALNT9, GPRC5D, BMAL2, HIPK3, CXCR6, FADD, TMEM67, PLEKHD1, ROPN1L, THSD7A, UAP1, RGS18, KIAA1549, OAS3, POLQ, PDK4, RASAL2, CLEC4D, KIF2C, SLC51A, PALD1, ABCC3, CAMSAP3, NHSL3, MTBP, MPZL3, TGM2, SOCS3, ASCL2, PSMC3, TOGARAM2, EDIL3, PRTFDC1, TNFRSF21, UBXN2B, ATF6, TMEM255A, KCNA6, SPON2, CLDN23, ADGRL3, PAQR5, TCEAL2, TLE6, CDKN1C, HROB, DZIP1L, RAB3D, LY6E, CDYL2, OR52K1, PHF12, ZNF711, ENTPD2, CAPZA1, CAPN12, IFT56, KIF20A, MYORG, TNFRSF13C, TMEM71, E2F3, GINS2, NAMPT, PPP4R1, ADAMTS6, LSMEM1, QPRT, CENPM, TUSC1, WDR86, H2AC6, MYO5C, MOV10L1, NBPF10, SH3RF2, HFE, TFPI, LDHD, PRF1, LGALSL, MLLT1, ASAH1, NT5DC4, CHRNB3, APOC1, TMEM217, TRAIP, SEC14L4, MYT1, SDC2, PLXNA2, SLC37A3, RASSF8, TICRR, STK36, TEPSIN, CYTH4, TFDP2, ARHGAP23, CLIC1, NHLH1, PHF21A, CYBRD1, SPTLC3, HEG1, LAGE3, EFNA1, SDCBP, ESCO2, PLEK, IL1RN, FAM110C, ADORA2B, GLIPR2, MAOA, CPB1, XRCC4, PTPRF, SVOPL, KPNA2, NLGN3, CACNG8, CIT, PRSS16, MINPP1, NRP2, RC3H1, IRAG1, ABLIM3, C5AR1, C1QC, CLC, CCDC141, GOLM2, RGS1, SLCO2A1, HPGDS, TNS1, SLC38A11, NTRK1, TDRD9, SAMSN1, FAM111B, CDK5RAP3, AK7, ADAMTSL5, HMGB3, LIFR, PLAAT3, IL4R, PDZD2, CRYM, SPNS3, MCL1, IGF2BP1, TCIM, ARNT2, SLC9A3, LDLRAD3, CXCL6, USP6, MICOS13, MSL3, RAB27A, SEC14L3, PROK2, TXNDC5, COL1A2, VBP1, ZNF491, MSRB1, DDX39B, IKBIP, SP6, NDUFS8, PDLIM4, TGFBR3, SPI1, ADD2, ITGA7, RPL3L, NSUN7, CD164, CGREF1, KIAA0825, LUM, ODAPH, B4GALNT3, SLC41A2, RCN1, IL5RA, PRKCG, SLC11A1, NMB, AGAP1, PTGDS, EPB41L1, CNTNAP3, SNX10, CYP3A4, PDZD7, TIMM8A, LGR4, SRPK1, MAP7D3, PCDHGA6, RNF130, LYVE1, ACSL1, IDI1, HTRA3, AASS, KLHL2, CYP2J2, PLPPR3, FRMPD3, CPNE5, HSPA8, SPR, POLR3K, LRWD1, GRAMD1C, ITGB4, MBD4, TSHZ2, MYCT1, PPP1R3D, S100B, PNRC1, SIRPA, MYBL2, S1PR2, ZDHHC19, IFNG, SMIM10, PRSS23, PALLD, ST6GALNAC3, XCL2, CNR2, SLC25A18, CLEC12B, AMY2B, PATL2, APOL3, IGLL1, KATNBL1, CHAD, LIN7A, STOX2, IRAK3, HVCN1, MID2, MBP, XKRX, SFRP5, GJA4, BAHCC1, TIRAP, H2BC18, NYNRIN, PHKA1, CDH26, EXOSC4, USP43, COXFA4L2, LY96, DNAAF1, ZNF641, HSD17B13, SRD5A1, CTSG, HJURP, CYP2S1, SLC4A10, SPIN2B, CKAP2L, POC1A, CATSPERT, PXYLP1, SDSL, RIN2, HCAR3, KALRN, CMKLR1, POLR1G, CACNG6, HYCC2, TBC1D3L, H2AC15, POLE2, SCPEP1, MAFB, VAPA, PPP1R14C, BICC1, JAKMIP1, TTC24, NAV2, EVA1C, ARHGEF35, FOXM1, IL33R, DEFA4, JMJD7-PLA2G4B, SMIM1, EEF1AKMT4, KCNMB4, PRSS57, NR4A2, LAG3, MRAS, TJP3, MICU3, ERGIC1, ZNF487, ANKRD53, HERC5, DOHH, B3GAT1, PLSCR1, RASSF6, CDCA3, RBMS3, C3orf62, VWA5A, OSBPL5, GRAMD1B, WDR90, KATNIP, PGAP1, SEMA4B, TNFRSF12A, HEPH, KIF4A, GRAMD2B, EVC2, FAM20C, GPC3, TMEM121, AVIL, THY1, FAM47E, CLDN10, ANK3, SARDH, TRIM7, GPRIN3, GNA11, KRT17, NRBF2, TAGLN2, YARS2, RNF24, PKD1L3, TMEM52B, EXOC6, SLC16A9, RNF13, DENND2B, TAGLN, C2CD4D, ZWINT, POU2F3, MYBL1, CPA5, TARM1, KIR2DS4, DLL1, BFSP1, IFIT1, PIP4P2, SIAE, HEY1, CERCAM, TEAD1, FIGNL2, IL1RAP, PDGFD, COL4A2, RSAD2, XG, TCTN1, ESPNL, FNIP1, HAL, ORC6, KANK3, STAT1, HSPA2, NLRP1, PTCH2, EXO1, FSBP, RELL2, KIF14, CWC25, ZNF233, PLA2G15, SLC7A11, CEL, KLRD1, ERICH2, C2, ABCA5, EMP2, ATP1B2, SYNM, FGFBP2, SLC22A16, LPCAT3, SOCS1, APBB3, ERO1A, CCDC9B, FAM124B, WWC1, IFIT5, FCAR, CCN1, APOBEC3H, NRGN, PTPRN2, NID1, AICDA, IDS, FAM53C, BTNL9, MYOM2, KSR1, ERLN, MINDY1, DSP, GPR35, BEX4, CAVIN1, MNT, ZDHHC11, CTSW, TUBA1A, ADGRG1, SLC46A2, TRPV4, E2F8, OAS2, BCAT1, CASTOR2, AGO4, TBC1D14, MSC, ELOVL6, ITGA9, FRAS1, FAM184B, COL24A1, B3GALT2, LAP3, STK38L, AUTS2, TLN2, GBP4, PPP1R14B, VSIG4, POGLUT3, LCN8, KIF18A, TMEM229B, EFHC1, GOLGA8M, SPDYC, DNMT3B, TIGD2, CR1, LTF, LRRC1, P2RY1, CABP5, MOK, SPC24, ZNF114, ENPP5, SH2D1B, PIK3R6, FAXDC2, TMEM167B, LRRFIP1, PPP1R14A, MAP3K3, RGL3, BRIP1, CRPPA, SOX6, HES1, SIPA1L2, C1QA, CENPE, LYPD2, BTN2A1, RRAS, FADS2, NUF2, MSH5, GALNT4, CMTM4, NACC2, ADAM28, RASAL1, EIF1AY, SORD, KIF21A, DEFA1, FBXO6, PKLR, PABPN1L, KCNH3, SLC22A31, SMAD6, EXOC6B, PNPLA7, MMP17, CHAF1B, GFPT2, CDC50B, PUDP, TEAD2, ADA, RNF141, EFNA5, RGS2, ATP6V1G2, LILRB2, ADGRG2, PHLDA2, RPSA2, TTK, SFR1, PELI1, F12, RGMA, MLF1, RNF182, CCL4, FLNC, RAB9B, CXCL1, FXYD7, GRB10, SLCO5A1, FAM107A, ANLN, TPX2, C3orf52, SKA2, PF4V1, FCRL2, MFAP2, EPHB1, ALDH4A1, PELO, AMMECR1, GIPC3, KLRF1, FGFR1, TMEM70, KRT80, PRSS2, CRB3, KCTD12, IFNGR2, TMA7, CD33, DDR1, EDN1, KLHL33, CDCA8, SAMD8, HDAC4, PPM1J, GAPT, H1-0, KIF5C, ZNF334, PHTF1, MMRN1, TKTL1, TINAGL1, MAP2K4, HOXB7, HRH4, ISG15, DNTT, ZNF165, LRRC32, EPCAM, CKS1B, CNN3, RELT, CDKN2D, MLC1, HSPBP1, TREML1, BATF2, PBK, PROM2, HHEX, QPCT, SCN1B, ARG1, KCNS1, CEACAM8, OPRD1, RIMBP2, ADAMTS1, SDK1, FBXO5, RNASE3, LAMA2, FUT7, AKR1E2, DIAPH3, RELL1, MFSD6L, LRP12, HIP1, TJP1, MRC2, TRIM29, GDA, RAI2, PRTN3, CUL1, IQGAP1, PLEKHN1, TRPC1, ST6GALNAC2, ARL3, SLC30A10, TMEM221, ZNF267, SLC2A14, SH3BP5, L1CAM, CHKB, CCDC81, BSPRY, RAF1, ERBB2, CATSPER1, NDEL1, TLR2, S100A16, TMEM132D, MSL1, CDK1, SMO, PTEN, CKB, TMEM150B, ADAM8, QTMAN, SLC6A19, PTAFR, AKAP10, PRPH2, SERPINE2, PTX4, FOS, IL32, ADCY10, RFX2, PPARGC1A, SLC16A5, ADGRG6, SKA1, TRIP13, ANXA9, KLHL30, UBE2O, CDC6, KIFC1, BCL10, RBM11, MT2A, VWCE, ISL2, CHPT1, NNAT, GBP6, VCAM1, MMP28, MYBPC3, PCP2, SMIM10L2A, CCDC17, ALPK1, ZNF185, SHANK1, LTB4R2, TIGIT, PLAAT4, RNF111, TESMIN, STAP2, CSF2RB, PTPN21, NPR3, S1PR3, NOXRED1, NDC80, COL1A1, NKX6-3, DYNLT2B, CAPZA2, TNFAIP6, TRPS1, CECR2, CSGALNACT2, DTL, TRIP10, ASPNAT, OAS1, KIF19, PMFBP1, B3GNT5, TF, PDGFRB, RAB31, ADORA3, HSPB1, FGF13, KRT86, H2BC15, GOLGA6L10, BAIAP2L1, PDLIM1, NEFM, IFNLR1, NLRP3, TMEM141, CD209, PIGB, AHCY, TLR5, PRDM8, ZNF607, VCPKMT, GLT1D1, PLAC8, DCXR, ST8SIA6, SLC9D1, GCA, RAPSN, F5, COMMD1, RTP4, ETS2, DNAH10, TSEN34, TTC39A, GREM2, KAZN, MYBPH, ZSCAN31, ANO6, DNAI2, UCK2, SLC7A2, RNF146, TTLL11, GFRA2, OSM, CD1C, GADD45A, ARHGAP39, ATF5, RPGR, H1-2, DTHD1, VSTM2L, GLIS2, MARCHF7, NHSL2, GPR25, EXT1, GLDC, RTN4RL1, PAPSS1, KIF3C, NME2, VSIG10L, CDC45, SEMA3C, RPP40, H2AX, ZNF662, TRIB1, L3MBTL4, TPGS1, SYT1, GNG11, PPBP, LPCAT2, SGK1, DUSP2, MS4A2, WNT7A, TNFRSF8, CLIP4, GLMP, COL17A1, PRCD, HOPX, PYDC5, PDGFA, PLPP3, NID2, DOC2B, CCDC68, B4GALT2, LETM2, DPF3, UBE2J1, SLC40A1, C1QTNF1, MYRFL, SPARCL1, BLOC1S2, CYP27A1, MXD1, PTGS1, AZU1, SCN8A, RUSC2, CCNG2, JMJD1C, SEMA6A, CENPA, KIF1B, DACH1, NUP214, CCDC106, CLCN1, COL26A1, PRRT4, CYRIB, ADGRE2, KLF7, RLN1, BIRC5, SPOCK3, ACVRL1, HSPG2, NCAPG, PKMYT1, TNXB, CRIP3, MELK, GALE, TMEM198, RAD54B, ARL11, OLFM4, NEBL, IFI35, MMP19, NOD2, GPR42, SEMA3A, ZBTB8A, RRP9, DENND10, CBR1, CAMP, UBTD1, AGRN, CLEC18A, NEO1, TMEM260, VANGL2, KDM6B, NIBAN1, PFKFB3, GSTP1, ANXA8L1, NCR1, CRB1, NEK6, CCN2, SOD2, LAMP3, RNASET2, PCNA, SOX13, AOX1, PGM5, GULP1, KCNMA1, AQP10, GZMA, CDKN2A
